Paper: PMC5682669
Source: Rummagene, which extracts columns of genes from supplementary tables. Genes are given as human symbols even where the study used another organism, and not in the table's order.

Column: cddis2017503x3.xlsx-NC-2-VS-SI-TUG1_GeneDiffExpFilt-Symbol
Caption: Click here for additional data file
Genes (282): ABCG2, ABHD14A-ACY1, ABHD17C, ACAD11, ADAM19, ADAMTS1, ADAMTS6, ADAMTSL4, AIF1L, ALDH3B1, ALG10B, AMACR, ANKRD20A1, ANXA8L1, APOLD1, ARHGEF35, ARPIN, ARPIN-AP3S2, ASB3, ASF1B, ATF1, ATP2B4, AXL, BMI1, BTN3A3, C1R, C4B_2, C4orf46, C5orf24, C9orf40, CA9, CABLES1, CAPS2, CBR4, CBX5, CCDC149, CCDC85A, CCND1, CCZ1, CD109, CD248, CEMIP, CERS2, CFH, CHD7, CHKB, CHORDC1, CLIC3, CLVS1, CMPK1, COL12A1, COL3A1, COL4A5, COQ10A, CPA4, CPE, CPOX, CPT1B, CRABP2, CSRNP3, CTBS, CXCL8, DDX60, DDX60L, DEPDC1, DMD, DNAJC6, DOHH, DOK3, DUSP4, DYDC1, EDIL3, EHHADH, EIF3C, ELF3, ELL, ERV3-1, ESM1, ETV4, FADS2, FAM114A1, FAM169A, FASN, FAT4, FBXW4, FER1L5, FGF2, FLRT2, FMC1-LUC7L2, FOSL1, G0S2, G3BP2, GALC, GALT, GBP1, GDF15, GLIPR2, GMFB, GNB3, GNB4, GOLGA8K, GOLGA8O, GPC6, GPHRB, GPR137C, GRAMD1B, GREM1, GSKIP, GSN, H3-3A, H6PD, HCFC1R1, HFE, HIC1, HSPE1-MOB4, HTR1D, ID4, IFI6, IGFBP6, IL11, INSIG1, IQCJ-SCHIP1, ITGA1, ITGA5, ITGA7, ITGB4, ITPRIP, JMJD7-PLA2G4B, JUND, KAZALD1, KRABD2, KRT34, KRTAP2-3, LAMB3, LANCL1, LIFR, LIMS3, LIMS4, LOC728392, LRP11, LRRC20, LRRC37A, LZTS3, MAP1B, MAP2K3, MATN2, MATN3, MDP1, ME1, MED21, MEF2B, MEST, MGARP, MGST2, MIB1, MITF, MLLT11, MMGT1, MMP1, MOB4, MOXD1, MSMO1, MSX2, MT2A, MTMR11, MUC1, MYL12A, NAPRT, NBL1, NCOA7, NDFIP1, NDFIP2, NFE2, NIPSNAP1, NME3, NPEPPS, NRAS, NRBP2, NTN4, NUSAP1, OLFML2B, OLR1, P2RX6, PARD3B, PCDH10, PDCD1LG2, PEG10, PER2, PGGHG, PHTF2, PILRB, PKP2, PLAUR, PLCE1, PLD1, PLD6, PLEKHA4, PLK3, PNKP, PPIF, PPP1R15A, PPP1R3C, PRMT6, PRODH, PROS1, PTCD1, PTN, PTPN21, PTPRQ, PYCR3, RAB26, RAB30, RDH11, RELN, RFX2, RGPD3, RND3, RNF150, RSBN1, RUMY4, SAMD4A, SCD, SCRN2, SEC31B, SEL1L3, SEMA3B, SEMA3C, SEMA3D, SERAC1, SERPINE1, SGK1, SGMS2, SH2B3, SLC16A7, SLC36A4, SLC5A3, SLC7A11, SPOPL, SREBF2, SSH3, ST20-MTHFS, STARD4, STC2, STK39, STK40, STON1, SULT1A1, SULT1A4, SYNPO, TBC1D3, TBC1D3C, TBC1D3K, TCP11L1, TET3, TFPI2, THBS3, TICAM2, TLCD4, TM7SF2, TMEM129, TMEM135, TMEM64, TMX3, TRIM39-RPP21, TRPC1, TTLL3, TTLL7, TUBA1A, TUG1, VGLL3, WWC3, ZBTB20, ZBTB42, ZC3H6, ZC3HAV1L, ZC4H2, ZCCHC2, ZCCHC24, ZFAND1, ZNF358, ZNF730, ZNF804A
